Paper: PMC8960627
Source: Rummagene, which extracts columns of genes from supplementary tables. Genes are given as human symbols even where the study used another organism, and not in the table's order.

Column: Table1.DOCX-0-Gene; fcell-10-844555.nxml--Gene_Symbol
Caption: Click here for additional data file
Genes (23): FZD5, PPP2R5C, FGF18, BMP2, PPP3CA, PPP2CA, MAPK14, MMP2, TNFRSF11B, FGF6, INHBA, SMAD5, PPP2R5E, COL1A1, SMAD3, COL1A2, COL6A1, CSNK1A1, ATF2, PPP2CB, FZD6, TGFBR2, BMPR2
